Paper: PMC1698935
Gene lists read by software from the paper's tables and supplementary files (Rummagene). Names were converted to human gene symbols, whatever the organism studied; row order is not kept.

Column: 1471-2407-6-272.nxml--HR_vs_LUCAP_23_1
Caption: The respective expression levels of 94**5**  27 and 9 genes differentially expressed between primary and HR, and between primary and HS LuCaP 23.1 xenograftsFGFR1KRT19CDK4AMFRVEGFR1ITGA3MUC1GRB7RELABCL3SRFMAXNEO1ITGB5RXRAIGFBP4CASP9CREBBPMMP15SMAD9BAKMMP9GATA1MRP5PPP2R2CEPORFZD5HS vs LuCaP 23.1MART1CSTBNR1H3VINCSTMN1STAT1CBLBWNT2CDH12
Genes (34): WNT2 NEO1 BCL3 STAT1 STMN1 KRT19 MUC1 FLT1 RELA FZD5 MAX ABCC5 IGFBP4 EPOR CDK4 CASP9 NR1H3 ITGA3 GATA1 FGFR1 CSTB MMP9 ITGB5 SRF GRB7 PPP2R2C SMAD9 CDH12 BAK1 AMFR RXRA CREBBP MMP15 CBLB
